Paper: PMC11734549
Source: Rummagene, which extracts columns of genes from supplementary tables. Genes are given as human symbols even where the study used another organism, and not in the table's order.

Column: 13019_2024_3260_MOESM1_ESM.docx-0-Target
Genes (58): ADAM7, ADRA2B, AMTN, AQP4, ATPAF1, CAMKV, CMPK1, COG7, CREBBP, DDX41, DNAJB1, DNAJC27, EBF2, EHF, FAF2, FBXO33, FGD1, FNIP2, GRK6, HCCS, HOXD10, KAT2A, KLHL29, LAPTM4B, LEFTY1, MAFG, MAML1, NCOA6, NFASC, NIPAL4, NPC1, PAK3, PANK3, PCBP2, PPID, PUS3, PXDN, RAB4A, RAG1, ROCK2, RPGRIP1L, SCG3, SEL1L, SNX30, SORCS1, SPEG, SPTLC2, SSR1, STK3, SYN1, USP15, VAMP4, VAPA, VLDLR, VWC2, ZBTB4, ZFP91, ZMYND15
